Paper: PMC12210586
Source: Rummagene, which extracts columns of genes from supplementary tables. Genes are given as human symbols even where the study used another organism, and not in the table's order.

Column: 12964_2025_2279_MOESM1_ESM.docx-0-Gene
Genes (5): PRDX5, RNF40, RNF20, PEX6, PEX5

Column: 12964_2025_2279_MOESM1_ESM.docx-1-Gene_name
Genes (7): RPLP0, RNF40, PRDX5, PEX6, PMVK, PEX5, RNF20

Column: 12964_2025_2279_MOESM1_ESM.docx-3-Unnamed_0
Genes (7): PEX14, PRDX5, PMVK, GAPDH, H2BC21, PEX6, ABCD3
